Paper: PMC12017953
Gene lists read by software from the paper's tables and supplementary files (Rummagene). Names were converted to human gene symbols, whatever the organism studied; row order is not kept.

Column: MI2025-4279158.nxml-Table_3-cis-eQTL
Genes (7): HLA-G, TRIM26, PAQR9, FOXP1, ZBTB12, RASA3, BACH2
